Gene lists read by software from the paper's tables and supplementary files (Rummagene). Names were converted to human gene symbols, whatever the organism studied; row order is not kept.

Genes (7): C5, CD4, CD6, C9, CYRIB, C7, C4A
Column: main.nxml--Neurologic_Level
Caption: on participant age, level of SCI, and cause of SCI can be referenced in **Table 1**  Demographic information of pediatric subjects involved in this studyC7C5T4C9C4T7IndeterminableT10C1T5T12L1

Paper: PMC10767188
